Paper: PMC4159852
Gene lists read by software from the paper's tables and supplementary files (Rummagene). Names were converted to human gene symbols, whatever the organism studied; row order is not kept.

Column: ijms-15-14313.nxml--Gene_Symbol
Caption: cell membrane-bound, which makes them good potential biomarkers of the plaque (Figure 1 and **Table 4**)  Genes up-regulated in both plaque types, whose products are secreted. The table also shows presence of putative regulatory elements in promoters, if regulation by STAT1 has been provenAPOC1APOECCL18CCL19CCL2CCL4CCL5CPCXCL10CXCL2CXCL9GZMAGZMKHAPLN1HPSEIBSPIGJLAMB1MMP9PTX3SCG2SERPINE1SPINK1SPP1THBS1THBS2TNFRSF11BTNS3VCANVEGFC
Genes (30): APOC1 APOE CCL18 CCL19 CCL2 CCL4 CCL5 CP CXCL10 CXCL2 CXCL9 GZMA GZMK HAPLN1 HPSE IBSP JCHAIN LAMB1 MMP9 PTX3 SCG2 SERPINE1 SPINK1 SPP1 THBS1 THBS2 TNFRSF11B TNS3 VCAN VEGFC

Column: ijms-15-14313-s001.xlsx-coronary_2up-Table_S1_Genes_upregulated_in_coronary_plaques_Presence_of_regulatory_elements_marked_with_a
Caption: control, healthy arterial tissue. The full list of differentially regulated genes is available in **supplementary data**  Click here for additional data file
Genes (240): ABCC3 ADA2 ADAMTS9 ADSS1 AKR1C3 ALCAM ANGPTL7 ANK3 ANKRD37 ANXA3 APOC1 APOE ARHGAP18 ARHGDIB ARHGEF28 ARL4C ARMC9 ARPP21 ATP1B1 ATRNL1 B3GNT7 BDNF C19orf33 C5orf46 C8orf34 CA12 CARTPT CCDC146 CCL18 CCL19 CCL2 CCL4 CCL5 CD28 CD55 CD69 CDC14B CDC42EP5 CDCA7L CDH11 CDH2 CDKN1A CDO1 CEMIP CHN2 CHSY3 CLEC18A CLMP CNTN1 CNTN3 COL10A1 COL21A1 COL4A3 COL4A4 COLEC11 CP CPNE4 CRACD CST6 CTHRC1 CTSD CTSZ CXCL10 CXCL2 CXCL9 CXCR4 CYSLTR1 CYTL1 DIAPH3 DKK3 DNER DNM3 DOK5 DOK7 DSC3 DUSP6 EGR1 EHD3 EPHA4 F2R F2RL2 FN1 FOSB FRAS1 FRMD4B FRZB FXYD5 GALNT3 GALNT5 GAP43 GAS6 GCNT2 GLRB GPM6B GPR37 GRIA1 GRIA2 GSG1L GXYLT2 GZMA GZMK HAPLN1 HGF HMCN1 HPSE HS3ST1 HTR2B IBSP IGFBP2 IGL IGSF6 IL13RA2 IL6 IL7R ITGA10 ITGA11 ITGBL1 JCHAIN KCNK6 KCNT2 KRT17 KRT18 KRT7 KRT8 LAMB1 LGR5 LIMS3 LNX1 LPCAT2 LRMDA MAB21L1 MAB21L2 MCF2 MCOLN2 MCOLN3 MECOM MEGF10 MGARP MLLT11 MMP19 MMP9 MTUS2 MYOZ2 NAMPT NAV1 NCAM1 NELL2 NOX4 NSUN7 OCIAD2 OXTR PABPC1L PCDH10 PCLAF PDE10A PDE8B PDGFD PENK PGBD3 PHLDA1 PHLDA2 PREX1 PROM1 PTGS1 PTN PTPRZ1 PTX3 PURG RBM20 RGS1 RGS16 RHOJ RIMS1 RIPK4 ROBO2 RPRML RUNX1 SCG2 SCG5 SCGB3A2 SELE SEMA4A SERPINE1 SFRP1 SGK1 SHISA3 SHOX2 SLAMF8 SLC10A4 SLC12A6 SLC14A1 SLC16A3 SLC24A4 SLC26A4 SLC2A3 SLC6A6 SLC7A11 SMPX SNED1 SNX25 SOCS3 SOST SOX8 SPATA18 SPINK1 SPINT2 SPP1 ST6GALNAC5 ST8SIA1 STAC STC1 STK32B SUGCT TAFA2 TAFA5 TCIM TFAP2A THBS1 THBS2 TLR4 TM4SF1 TMEM130 TMEM178A TMEM200A TNFRSF10B TNFRSF11B TNFRSF25 TNS3 TPH1 TSPAN5 UCHL1 UNC5B VCAM1 VCAN VDR VEGFA VEGFC VIM VMP1 WDR19

Column: ijms-15-14313-s001.xlsx-carotid_2up-Table_S3_Genes_upregulated_in_carotid_plaques_Presence_of_regulatory_elements_marked_with_a
Caption: control, healthy arterial tissue. The full list of differentially regulated genes is available in **supplementary data**  Click here for additional data file
Genes (824): ABCA1 ABCG1 ABL2 ACE ACP2 ACP5 ACSL5 ADA2 ADAM28 ADAMDEC1 ADAP2 ADCY7 ADGRE2 ADGRF5 ADGRL4 ADM ADRB2 AIF1 AKR1A1 AKR1B1 AKR1C2 AKR1C3 ALCAM ALDH1A3 ALOX5 ALOX5AP AMPD3 ANPEP ANXA2 AOAH AP1S2 AP4E1 APBB1IP APLNR APOBEC3B APOBEC3C APOBEC3G APOC1 APOC2 APOE APOL3 AQP9 ARAP2 ARHGAP15 ARHGAP25 ARHGAP45 ARHGDIB ARHGEF3 ARL4C ARPC1B ARRB2 ASAP1 ATOX1 ATP1A1 ATP1B1 ATP6AP1 ATP6V1A ATP6V1B2 ATP6V1F ATP8B4 BASP1 BATF BCAP31 BCL11B BCL2A1 BCL2L11 BID BIN2 BIRC3 BLNK BLVRB BMP2K BMPR1B BTBD7 BTK BTN3A2 BTN3A3 C1QA C1QB C1R C2 C21orf91 C3AR1 C5AR1 CA12 CA2 CACNA2D3 CADM1 CALML4 CAMK1D CAMTA1 CAPG CASP1 CASP4 CBFA2T3 CBLL1 CBX4 CCL13 CCL18 CCL19 CCL2 CCL4 CCL5 CCL7 CCL8 CCNB2 CCNK CCR1 CCR2 CCR5 CCR7 CCRL2 CD14 CD163 CD180 CD1D CD2 CD28 CD300A CD33 CD36 CD37 CD3D CD4 CD48 CD52 CD53 CD55 CD68 CD69 CD72 CD80 CD83 CD84 CD86 CD8A CD93 CD96 CDA CDH5 CDK1 CDKN2A CEBPA CFD CFH CFHR2 CFP CHI3L1 CHIT1 CHST11 CHST2 CIRSR CKLF CLDN1 CLDN5 CLEC10A CLEC4A CLEC5A CLIC1 CLIC2 CLIC3 CLIP4 CNIH3 CNIH4 COL11A1 COL1A1 COLEC12 COMMD9 COQ2 CORO1A COTL1 CP CPA3 CPM CPPED1 CPVL CR1 CREG1 CRTAM CSF1R CSF2RB CSF3R CSK CSTA CSTB CTSB CTSC CTSD CTSH CTSK CTSL CTSS CTSZ CX3CR1 CXCL1 CXCL10 CXCL12 CXCL2 CXCL3 CXCL8 CXCL9 CXCR2 CXCR4 CXCR6 CYBA CYBB CYBRD1 CYP1B1 CYP27B1 CYP2C19 CYRIA CYRIB CYTIP DAB2 DAPP1 DCK DCSTAMP DDIT4 DDX6 DENND2D DERL2 DGKZ DNAJC1 DNAJC3 DNASE1L3 DNMT1 DOCK2 DOCK4 DOK2 DOP1B DPEP2 DPP3 DPP4 DRAM1 DSC2 DSE DSP DTYMK DUSP4 DUSP6 EAF2 ECM1 ECT2 EDEM2 EGR2 ELL2 ELMO1 EMCN EMP1 EPB41 EPB41L3 ESM1 EVI2A EVI2B EVL EXO5 EZH2 F13A1 F2R FABP4 FAM135A FAP FBP1 FCER1A FCER1G FCGBP FCGR2B FCGR3B FCGRT FCMR FCN1 FGD6 FGR FKBP11 FKBP5 FLT1 FLVCR2 FMNL1 FMO3 FOLR2 FOXN2 FPR1 FPR3 FRAT1 FRAT2 FRMD4B FUCA1 FXYD5 FYB1 FZD2 FZD8 GAA GAL3ST4 GALNT6 GAS7 GATC GCH1 GCHFR GDF15 GIMAP4 GIMAP6 GIT2 GLA GLB1 GLRX GMFG GMIP GMPPB GNA13 GNA15 GNPDA1 GOLM1 GPNMB GPR137B GPR171 GPR183 GPR65 GRB2 GREM1 GRK3 GRN GSAP GSDME GUSB GZMA GZMB GZMH GZMK H2AC15 HACD3 HAMP HAPLN1 HBB HCK HCLS1 HEXB HHEX HIF1A HK2 HK3 HLA-B HLA-DMA HLA-DMB HLA-DPA1 HLA-DPB1 HLA-DQA1 HLA-DQB1 HLA-DRA HLA-DRB1 HLA-E HMGA1 HMOX1 HP1BP3 HPGD HPGDS HPSE HS3ST1 HS3ST2 HS3ST3A1 HSPE1 HTR2B IBSP ICAM1 ICAM2 ICAM3 IFI16 IFI27 IFI30 IFI44 IFI44L IFIT3 IFITM1 IFNAR2 IFT22 IGF1 IGFBP1 IGFBP3 IGSF6 IKZF1 IL10 IL10RA IL12RB1 IL13RA2 IL18 IL1B IL1R2 IL1RN IL2RB IL2RG IL37 IL7R IQGAP2 IRAG2 IRAK3 IREB2 IRF8 ISG15 ISG20 ITGA4 ITGAL ITGAM ITGAX ITGB2 ITGB7 ITK IVNS1ABP JAK3 JAKMIP2 JCHAIN JPT1 KANSL3 KAT6A KCTD12 KDELR3 KLRB1 KLRF1 KMO KRT14 KRT16 KRT17 KRT7 KYNU LAIR1 LAMB1 LAMP3 LAMTOR2 LAP3 LAPTM5 LAT2 LCK LCP1 LCP2 LGALS2 LGALS3 LGALS8 LGALS9 LGALSL LGMN LHFPL2 LILRA2 LILRA3 LILRB2 LILRB3 LILRB4 LILRB5 LIPA LMO2 LPAR6 LPL LPXN LSP1 LST1 LTC4S LY75 LY86 LY96 LYL1 LYN LYPLA1 LYZ M6PR MAB21L2 MAF MAFB MAN2B1 MAP3K1 MAP3K2 MAPK13 MAPKAPK3 MARCHF1 MARCKS MARCO MCTP1 MCUB MFNG MFSD1 MFSD12 MFSD6 MGAT4A MGAT4B MICB MIF MILR1 MIS18BP1 MLLT1 MMD MME MMP1 MMP12 MMP2 MMP7 MMP8 MMP9 MNDA MNMIP1 MPP1 MRAS MREG MRPS15 MS4A4A MS4A6A MSR1 MX1 MX2 MXD1 MXRA5 MYD88 MYO1F MYO5A NABP1 NANS NCAPG NCF2 NCF4 NCKAP1L NCOR2 NDC1 NDC80 NFE2L3 NKG7 NMI NOP10 NPC1 NPC2 NPL NR1D2 NR1H3 NRIP1 NRIP3 NRP2 NTM NTN1 NUPR1 NYX OAS1 OAS3 OGFRL1 OLFML2B OLR1 ORAI2 OSBPL3 OSM OSTF1 OTUD7B OXTR P2RX4 P2RX7 P2RY13 P2RY6 PACS1 PAK1 PAN3 PAQR5 PARP12 PCDH12 PCK2 PCOLCE PDGFRA PDPN PDPR PEAK1 PECAM1 PF4 PGBD5 PGD PHLDA2 PIEZO1 PILRA PKM PLA2G15 PLA2G7 PLAT PLAU PLAUR PLBD1 PLCG2 PLEK PLEKHH3 PLEKHO2 PLIN2 PLOD1 PLSCR1 PLTP PLVAP PLXDC1 PLXNC1 PNP PODXL POLH POPDC2 POU2AF1 PPARG PPBP PPFIBP2 PPIF PPP1R16B PPT1 PRCP PRKCH PRKX PROCR PRRX1 PSAP PSMB10 PSMB8 PSMB9 PSTPIP1 PTAFR PTGER2 PTGS1 PTPN22 PTPN6 PTPRC PTPRE PTPRJ PTX3 PYCARD PYGL QPCT QSER1 R3HCC1L RAB11FIP1 RAB31 RABEP1 RAC2 RAD21 RAD51AP1 RALA RAP2A RASGRP1 RASGRP3 RASSF2 RASSF4 RBBP9 RBM47 RETREG1 RFX1 RGCC RGS1 RGS10 RHBDF2 RIGI RNASE1 RNASE2 RNASE6 RNASEH2A RNASET2 RNF13 RNF130 ROBO4 RP2 RPA3 RPP25 RPS21 RPS6KA1 RRM2 RTP4 RUBCNL RUNX3 RUVBL1 S100A10 S100A12 S100A8 S100A9 S1PR1 SAMD9 SAMSN1 SAP30L SASH3 SAT1 SCARB1 SCARF1 SCG2 SCO2 SCYL2 SDCBP SDS SEC14L1 SECTM1 SEL1L3 SELE SELENOP SELL SELPLG SEMA3G SERINC5 SERPINA1 SERPINB1 SERPINE1 SERPINF1 SGK1 SH2B3 SHTN1 SIGLEC1 SIPA1 SIRPA SIRPG SLA SLAMF7 SLAMF8 SLC11A1 SLC12A8 SLC14A1 SLC15A3 SLC16A3 SLC1A3 SLC29A3 SLC2A3 SLC2A5 SLC2A6 SLC31A1 SLC31A2 SLC38A6 SLC39A8 SLC39A9 SLC43A3 SLC47A1 SLC67A1 SLC7A2 SLC7A7 SLCO2A1 SLCO4A1 SMG1 SMPDL3A SNX10 SNX24 SOAT1 SOD2 SPAG5 SPI1 SPIN1 SPINK1 SPINT2 SPP1 SRD5A3 SRGN ST14 ST3GAL6 ST8SIA1 STAB1 STEAP1 STEAP4 STK10 STK17B STK4 STMN3 STXBP2 SUGCT SULT1A1 SULT1C2 SYK SYTL2 TALDO1 TANC2 TASL TBC1D2 TBXAS1 TCIM TCN2 TDO2 TEF TFEC TFRC TGFB1 TGFBR1 THBS1 THBS2 THEMIS2 TIAM1 TIGAR TIMP1 TIMP2 TLR1 TLR2 TLR4 TLR5 TLR7 TLR8 TM6SF1 TMEM140 TMEM158 TMEM176A TMEM176B TMEM255A TMOD2 TMSB10 TNFAIP3 TNFRSF11B TNFRSF1B TNFRSF21 TNFSF10 TNS3 TPP1 TPST2 TRAF3IP3 TREM1 TREM2 TRIM14 TSPAN13 TSPAN15 TXNIP TYMP TYROBP UBD UCP2 UGCG VAMP8 VAV1 VCAM1 VCAN VEGFC VNN1 VNN2 VSIG4 WAS XIAP XRCC4 ZBTB33 ZMIZ1 ZNF217 ZNF267 ZNF516 ZSCAN5A ZWILCH

Column: ijms-15-14313-s001.xlsx-common_genes-Table_S5_Genes_upregulated_in_both_plaque_types
Caption: control, healthy arterial tissue. The full list of differentially regulated genes is available in **supplementary data**  Click here for additional data file
Genes (71): ADA2 AKR1C3 ALCAM APOC1 APOE ARHGDIB ARL4C ATP1B1 CA12 CCL18 CCL19 CCL2 CCL4 CCL5 CD28 CD55 CD69 CP CTSD CTSZ CXCL10 CXCL2 CXCL9 CXCR4 DUSP6 F2R FRMD4B FXYD5 GZMA GZMK HAPLN1 HPSE HS3ST1 HTR2B IBSP IGSF6 IL13RA2 IL7R JCHAIN KRT17 KRT7 LAMB1 MAB21L2 MMP9 OXTR PHLDA2 PTGS1 PTX3 RGS1 SCG2 SELE SERPINE1 SGK1 SLAMF8 SLC14A1 SLC16A3 SLC2A3 SPINK1 SPINT2 SPP1 ST8SIA1 SUGCT TCIM THBS1 THBS2 TLR4 TNFRSF11B TNS3 VCAM1 VCAN VEGFC
